Paper: PMC4929983
Source: Rummagene, which extracts columns of genes from supplementary tables. Genes are given as human symbols even where the study used another organism, and not in the table's order.

Column: v1.xml-Table_2-Disease
Genes (9): SYNE1 SACS SETX CYP27A1 TTPA NPC2 FXN NPC1 COQ8A
